Paper: PMC8946480
Gene lists read by software from the paper's tables and supplementary files (Rummagene). Names were converted to human gene symbols, whatever the organism studied; row order is not kept.

Column: cancers-14-01590.nxml--Id
Caption: subjected to multivariate Cox regression to establish an excellent RBM38-associated immune prognostic model (RAIPM) (**Table 1**)  The coefficients assessed by multivariate Cox regressionA2MNAMPTLIFEBI3ERAP1
Genes (5): LIF, EBI3, NAMPT, A2M, ERAP1
